Paper: PMC4179138
Gene lists read by software from the paper's tables and supplementary files (Rummagene). Names were converted to human gene symbols, whatever the organism studied; row order is not kept.

Column: molcell-37-9-691.nxml--Unnamed_0
Caption: target-related PPI network and 11 kernel nodes were selected from unique target-related PPI network (**Table 1**)  The distribution of potential kernel nodes from the PPI network and relative qPCR-validated resultsCommon targetsBCL2C8orf33CCT3EEA1EZH2GRB2HIPK3ITGB1MAPK14MCL1MCM3PCNAPDLIM7PPP1R12APRMT5SMAD4SPRY2VCLUnique targetsBNIP2BRCA1BRCA2DDX5GNB5IRAK1KIF23RBL2STAU1UBE2D1
Genes (28): PPP1R12A MCM3 DDX5 BCL2 RBL2 MCL1 SPRY2 EZH2 BRCA1 HIPK3 CCT3 KIF23 SMAD4 IRAK1 EEA1 PDLIM7 UBE2D1 VCL ITGB1 PRMT5 GRB2 BRCA2 GNB5 STAU1 BNIP2 C8orf33 MAPK14 PCNA
